Paper: PMC11827236
Source: Rummagene, which extracts columns of genes from supplementary tables. Genes are given as human symbols even where the study used another organism, and not in the table's order.

Column: 13045_2025_1669_MOESM1_ESM.docx-8-Analyte
Genes (82): GZMH, CCL7, MMP7, CA9, CD274, ANGPT1, CD27, TEK, IL4, IL33, IL7, TNFSF14, LAMP3, CD244, HMOX1, CD40, NOS3, TNFRSF12A, IL5, PDCD1, IL18, PTN, MMP12, FGF2, ADA, CXCL5, CCL19, CXCL1, CCL3, CSF1, IL10, CXCL11, IL13, CXCL13, TNFRSF4, TNFSF12, CXCL8, CCL2, CCL20, FASLG, ARG1, CD5, CXCL9, ANGPT2, CXCL10, GZMB, HGF, CD83, CCL13, IL12RB1, IFNG, CD28, LAG3, ADGRG1, IL2, DCN, VEGFA, CCL23, TNFRSF9, CD40LG, CD4, CXCL12, NCR1, PGF, CRTAM, CCL4, EGF, IL15, CX3CL1, PDCD1LG2, IL6, ICOSLG, TNF, GZMA, CD70, KLRD1, TNFRSF21, TNFSF10, CCL17, KIR3DL1, CCL8, CD8A

Column: 13045_2025_1669_MOESM1_ESM.docx-11-Unnamed_0
Genes (38): JAKMIP2, PINLYP, SLC4A8, PTGDS, MYO15B, P2RY11, CADM2, CEBPA, GIMAP5, FCRL6, DHX58, CCDC200, LGR6, ZMAT4, CXCR2, APBA2, L3MBTL4, HLA-DRB5, TMSB4Y, ARHGEF10, ALOX5AP, PLEKHF1, TIPE2, LAIR2, KIR3DL1, LIM2, FGL2, KIF16B, SLC1A7, PTCH1, FASLG, DOK7, COLQ, GRAP, AK5, MMP23B, KIR2DL1, RTP4

Column: 13045_2025_1669_MOESM1_ESM.docx-12-Unnamed_0
Genes (39): HOXA10, CXCR3, IL32, DOCK7, CDK2AP1, CAVIN3, BIRC5, CCNA2, SKA3, FBXO5, TTK, ADGRE2, YBX3, PLK1, UCHL1, RAMACL, KIR2DL4, TMEM98, MYBL2, UBE2C, BAG3, GPAT3, KIF23, KIF26A, PPP1R9A, PYCR1, CDK1, ANLN, LRP5, PRSS2, HSPD1, APP, TOX2, SNCA, PPBP, POGLUT2, HOXA9, MZB1, PDIA5

Column: 13045_2025_1669_MOESM1_ESM.docx-15-P-values_for_Supplementary_Figure_3
Genes (50): LAG3, ZEB2, CD274, TBX21, JUN, CD80, LILRB5, KLRB1, PDCD1, KLRK1, GZMK, LILRB1, PRF1, CD160, CD244, CD44, KIR3DL2, KIR3DL1, NCAM1, FOS, NCR2, TIGIT, TIMD4, IL32, FAS, FCGR3A, KLRG1, IL7R, CD3E, FCER1G, CD52, CEACAM1, CD226, FOSB, JUNB, NCR3, MKI67, KLRC2, GZMB, SELL, CD3G, KIR3DL3, KLRC1, CD3D, XCL1, KIR2DL4, HAVCR2, KLRD1, XCL2, ITGAL
